Paper: PMC3228892
Gene lists read by software from the paper's tables and supplementary files (Rummagene). Names were converted to human gene symbols, whatever the organism studied; row order is not kept.

Column: v1.xml-Table_1-Gene
Genes (8): ANG, DAO, FIG4, FUS, OPTN, SOD1, TARDBP, VCP
